Paper: PMC6122496
Gene lists read by software from the paper's tables and supplementary files (Rummagene). Names were converted to human gene symbols, whatever the organism studied; row order is not kept.

Column: etm-16-03-2420.nxml--Gene
Caption: the predicted target genes of the DE-miRNAs, 28 common DEGs were obtained (Fig. 2B; **Table II**)  DEGs in peripheral blood mononuclear cells from patients with KD prior to and following intravenous immunoglobulin therapyPIGLCXCR3MYL5ADAT2RBM3HKDC1TARBP1LOC791120IGHTK1SPTA1RNF182ANXA3UPP1RAB24CD177CARD17S100A9FCGR1BC19orf59S100A12LILRA5HSPA6CD59GALNT3TMEM49PPP1R3BTIFATRIM25WDFY3KIF1BCREB5PSTPIP2B4GALT5GAS7ACSL1KREMEN1IL8RACLEC2BLRRK2CSTASCN9ACEBPDCLEC1ANECAB1LRRN1LYVE1
Genes (43): WDFY3, TRIM25, LRRN1, RNF182, S100A9, RBM3, MYL5, CXCR3, GAS7, KREMEN1, PIGL, CD177, LYVE1, B4GALT5, CREB5, S100A12, TK1, CEBPD, IGH, MCEMP1, CLEC2B, CD59, PPP1R3B, ADAT2, LILRA5, HKDC1, NECAB1, ANXA3, LRRK2, PSTPIP2, CLEC1A, CSTA, VMP1, HSPA6, SCN9A, UPP1, TARBP1, KIF1B, SPTA1, TIFA, RAB24, ACSL1, GALNT3
